Paper: PMC12014989
Gene lists read by software from the paper's tables and supplementary files (Rummagene). Names were converted to human gene symbols, whatever the organism studied; row order is not kept.

Column: 12672_2025_2237_MOESM1_ESM.xlsx-Supplementary_Table_7-Unnamed_2; 12672_2025_2237_MOESM13_ESM.xlsx-Supplementary_Table_5-exposure
Genes (410): A4GNT ABCC6 ACRV1 ACVR1B ACVR2B ADAM11 ADAM17 ADAM23 ADAM29 ADGRF5 ADH1A ADH6 AGR2 AHSA1 AIFM1 AKR1C1 AKR1C3 AKT2 ALDH3A1 ALDH6A1 ALDOC ANAPC7 ANKRD1 ANKRD46 ANP32A AOC1 AP1S2 APOL1 APRT ARF4 ARF5 ARF6 ARHGAP30 ARHGAP36 ARL5A ARPC3 ARSK ATAD2 ATF6 ATG4B ATP1B1 B3GALT1 B4GALT2 BCCIP BCHE BDP1 BGLAP BIRC2 BMP15 BMP4 BTC BUB1 C1QL2 C1QTNF3 C1QTNF5 C1R C1S C4BPB C6orf89 CA7 CAPG CCDC167 CCDC51 CCDC90B CCL21 CCL3 CCL7 CCPG1 CCT7 CD200 CD207 CD47 CDH1 CDH17 CDH6 CDH8 CENPW CETN3 CHCHD10 CHIA CHRD CISD1 CKAP2 CLEC4M CLIC1 CNEP1R1 COL3A1 COL6A1 COLGALT1 COLGALT2 COTL1 CRADD CRAT CRCP CREB3L1 CRNN CRP CRYGD CSF3R CSPG4 CTRC CTSG CUTC CXCL8 CXCL9 CYB561D1 CYGB DCTN6 DEFA5 DEFB106A DEFB118 DHRS9 DIXDC1 DKK4 DLG3 DOT1L DPYSL5 DYNLT1 ECEL1 EDIL3 EEF2K EFNA3 EGFR EGLN1 EHMT2 EIF4EBP3 ELAVL1 ENDOU ENPP6 EPHA4 EPHB1 EPHB4 EPO ERP27 ESRRA EVA1B FABP1 FABP12 FADD FAM20B FAXDC2 FGF5 FKBP7 FLRT1 FSHB FSTL1 FUT5 FUT9 FXR1 GALE GALK1 GALNT2 GATM GCLM GFRA2 GJA1 GKN1 GLRX5 GMPR GNAI3 GOLM1 GOSR1 GPR135 GZMA GZMM HAPLN4 HERC5 HIF1AN HMG20A HNF4A HNRNPR HOPX HRK HSD17B1 HSPA1B HSPA6 IFIT2 IFNGR1 IGF1 IGF2 IGFALS IGFBPL1 IGFLR1 IGSF9B IL17C IL1R1 IL2RB IL36A IL36B IL38 IL4 IL6ST IL7R IL9 INHBA IQCF1 IRF9 ISOC1 ITGB5 IVD JAM2 KCNA10 KCNIP1 KCNIP3 KIAA2013 KIF1C KIRREL2 KLK4 KLK5 KLK9 KPNA4 KRT1 KRT20 LAT LEMD1 LIF LMNB1 LMOD1 LRP1B LRP2 LTA4H LTF LY9 LYZL2 MAD2L1 MAN1C1 MAPK8 MAPRE2 MCTS1 MEGF10 METTL24 MFGE8 MICA MID2 MMEL1 MMGT1 MMRN2 MNX1 MPZL1 MRPL21 MRPL34 MRRF MSTN MTRF1L MTX2 MYCT1 MYSM1 MYZAP MZF1 NAALADL1 NAB1 NAGS NANOG NAPB NCAM2 NCOA2 NCR2 NDC80 NEO1 NFATC4 NFKBIB NIPAL4 NMB NPTX1 NRBP1 NRXN2 NUP210L NXPH2 OIT3 OLFML1 OTC P4HB PAPLN PCDHB10 PCYOX1L PDE2A PDGFRB PDK2 PDZD11 PELO PF4 PFDN2 PFKM PIK3CG PIWIL1 PKN1 PLA2G7 PLBD2 PLSCR3 PLVAP POLE3 POLI POTEG PPARGC1A PPIB PPP1R8 PPP2R1A PQBP1 PRR27 PSMB6 PSME1 PTGR2 PTH1R PTH2 PTPN2 PTPRH PUF60 PYCR1 RABIF RAMP3 RARRES1 RBBP5 RBKS RBP7 RELB RELL2 REPIN1 RFK RGS7 RHOC RPA2 RPP30 RPS6KA6 RS1 RSPO4 RUFY1 S100A2 S100A3 SCARB2 SCGN SCO1 SDC3 SDCBP2 SEC22A SERPINA5 SERPINI2 SFTPB SGTB SH2D1B SH3GLB1 SLC27A2 SLC3A1 SLC3A2 SLC4A8 SLC5A5 SLIT1 SNAP25 SNAPIN SNRPF SNX4 SORBS3 SORCS2 SPINK2 SPTAN1 SPTLC1 SRSF6 SSR1 ST8SIA6 STAR STK17B STOM STX1B SULT1C2 SULT1E1 SYNE2 SYNJ2BP SYT2 SYTL4 TAPBP TBC1D5 TBX22 TCEAL8 TCL1B TFPI2 TFR2 TLL1 TMCC3 TMEM119 TMPRSS15 TNF TNFRSF1A TNR TRAF4 TRAPPC3 TRIB2 TSNARE1 TXLNA UBB UBE2G2 UBE2T UCK2 UNC5B UQCRB UST VAV3 VSIG10 WBP1L WBP2 WFDC10B WNT11 WRNIP1 YEATS4 YES1 ZNF275 ZNF41 ZNF415 ZNF526 ZNF566 ZNF843 ZP4

Column: 12672_2025_2237_MOESM2_ESM.xlsx-Supplementary_Table_8-exposure
Genes (394): A4GNT ABCC6 ACRV1 ACVR1B ACVR2B ADAM11 ADAM17 ADAM23 ADAM29 ADGRF5 ADH1A ADH6 AGR2 AHSA1 AIFM1 AKR1C1 AKR1C3 ALDH3A1 ALDH6A1 ANAPC7 ANKRD1 ANKRD46 ANP32A AOC1 AP1S2 APOL1 APRT ARF4 ARF5 ARF6 ARHGAP30 ARHGAP36 ARL5A ARPC3 ARSK ATAD2 ATF6 ATG4B ATP1B1 B3GALT1 B4GALT2 BCCIP BCHE BDP1 BIRC2 BMP15 BMP4 BTC BUB1 C1QL2 C1QTNF3 C1QTNF5 C1R C1S C6orf89 CA7 CAPG CCDC167 CCDC51 CCDC90B CCL21 CCL3 CCL7 CCPG1 CCT7 CD200 CD207 CD47 CDH1 CDH6 CDH8 CENPW CETN3 CHCHD10 CHRD CISD1 CKAP2 CLEC4M CLIC1 CNEP1R1 COL3A1 COL6A1 COLGALT1 COLGALT2 COTL1 CRADD CRAT CRCP CREB3L1 CRNN CRP CRYGD CSF3R CSPG4 CTRC CTSG CUTC CXCL8 CXCL9 CYB561D1 CYGB DCTN6 DEFA5 DEFB106A DEFB118 DHRS9 DIXDC1 DKK4 DLG3 DOT1L DPYSL5 DYNLT1 ECEL1 EDIL3 EEF2K EFNA3 EGFR EHMT2 EIF4EBP3 ELAVL1 ENDOU EPHA4 EPHB1 EPHB4 EPO ERP27 ESRRA EVA1B FABP1 FABP12 FADD FAM20B FAXDC2 FGF5 FKBP7 FSHB FSTL1 FUT5 FUT9 FXR1 GALE GALK1 GALNT2 GATM GCLM GFRA2 GJA1 GKN1 GLRX5 GMPR GNAI3 GOSR1 GPR135 GZMA GZMM HAPLN4 HERC5 HIF1AN HMG20A HNF4A HNRNPR HOPX HRK HSD17B1 HSPA1B HSPA6 IFIT2 IFNGR1 IGF1 IGF2 IGFALS IGFBPL1 IGFLR1 IGSF9B IL17C IL1R1 IL2RB IL36A IL36B IL38 IL4 IL6ST IL7R IL9 INHBA IQCF1 IRF9 ISOC1 ITGB5 IVD JAM2 KCNIP1 KCNIP3 KIAA2013 KIF1C KIRREL2 KLK4 KLK5 KLK9 KPNA4 KRT1 KRT20 LEMD1 LIF LMNB1 LMOD1 LRP1B LRP2 LTA4H LTF LY9 LYZL2 MAD2L1 MAN1C1 MAPK8 MAPRE2 MCTS1 MEGF10 METTL24 MFGE8 MICA MID2 MMEL1 MMGT1 MMRN2 MNX1 MPZL1 MRPL21 MRPL34 MRRF MSTN MTRF1L MTX2 MYCT1 MYSM1 MYZAP MZF1 NAALADL1 NAB1 NAGS NANOG NAPB NCAM2 NCOA2 NCR2 NEO1 NFATC4 NFKBIB NIPAL4 NMB NPTX1 NRXN2 NUP210L NXPH2 OIT3 OLFML1 OTC P4HB PAPLN PCDHB10 PCYOX1L PDE2A PDGFRB PDK2 PDZD11 PELO PF4 PFDN2 PFKM PIK3CG PIWIL1 PKN1 PLA2G7 PLBD2 PLSCR3 PLVAP POLE3 POLI POTEG PPARGC1A PPIB PPP1R8 PPP2R1A PQBP1 PRR27 PSMB6 PSME1 PTGR2 PTH1R PTH2 PTPN2 PTPRH PYCR1 RABIF RAMP3 RARRES1 RBBP5 RBKS RBP7 RELB RELL2 REPIN1 RFK RGS7 RHOC RPA2 RPP30 RPS6KA6 RS1 RSPO4 RUFY1 S100A2 S100A3 SCARB2 SCGN SCO1 SDC3 SDCBP2 SEC22A SERPINA5 SERPINI2 SFTPB SGTB SH2D1B SH3GLB1 SLC27A2 SLC3A1 SLC3A2 SLC4A8 SLC5A5 SLIT1 SNAP25 SNAPIN SNRPF SNX4 SORBS3 SORCS2 SPINK2 SPTAN1 SPTLC1 SRSF6 SSR1 ST8SIA6 STK17B STOM STX1B SULT1C2 SULT1E1 SYNE2 SYNJ2BP SYT2 SYTL4 TAPBP TBC1D5 TBX22 TCEAL8 TCL1B TFPI2 TFR2 TLL1 TMCC3 TMEM119 TMPRSS15 TNF TNFRSF1A TNR TRAF4 TRAPPC3 TRIB2 TSNARE1 TXLNA UBB UBE2G2 UBE2T UCK2 UNC5B UQCRB UST VAV3 VSIG10 WBP1L WBP2 WFDC10B WNT11 WRNIP1 YEATS4 YES1 ZNF275 ZNF41 ZNF415 ZNF526 ZNF566 ZNF843 ZP4

Column: 12672_2025_2237_MOESM3_ESM.xlsx-Supplementary_Table_9-exposure; 12672_2025_2237_MOESM4_ESM.xlsx-Supplementary_Table_10-Unnamed_2
Genes (68): A4GNT ADAM11 ADH1A AIFM1 ALDH3A1 ATAD2 B3GALT1 CA7 CCDC167 CCDC51 CCL7 CDH6 CDH8 CENPW CETN3 CHRD CKAP2 CLEC4M COL3A1 COLGALT1 CRCP CRYGD DOT1L DPYSL5 EEF2K ENDOU EPO ERP27 FGF5 FUT5 GALE GCLM HERC5 HMG20A HOPX IFNGR1 IL1R1 INHBA ISOC1 KCNIP1 KLK4 LIF METTL24 MID2 MMGT1 MTRF1L NAALADL1 NEO1 NFKBIB NPTX1 OTC PDGFRB PELO PIK3CG PLSCR3 SDC3 SDCBP2 SERPINA5 SLC27A2 SNX4 SPINK2 SSR1 TLL1 TSNARE1 UNC5B UQCRB YES1 ZP4

Column: 12672_2025_2237_MOESM14_ESM.xlsx-Supplementary_Table_6-exposure
Genes (49): AOC1 ARF5 ARHGAP36 ARSK ATF6 ATP1B1 C1QL2 C1QTNF5 CCL21 CDH17 CDH8 CHIA CKAP2 CLEC4M CXCL9 EFNA3 EGFR GFRA2 HERC5 HNF4A HSPA1B IL1R1 IL2RB IL7R KRT20 MCTS1 MICA MYCT1 NAALADL1 NCOA2 PIK3CG PLA2G7 RELB RFK RHOC SDC3 SDCBP2 SH2D1B SLC5A5 SNAPIN SNRPF STAR TNFRSF1A TNR TRAPPC3 UBE2G2 UNC5B UST VAV3
